Paper: PMC4020744
Source: Rummagene, which extracts columns of genes from supplementary tables. Genes are given as human symbols even where the study used another organism, and not in the table's order.

Column: pone.0095702.pdf-2-compounds; pone.0095702.pdf-3-Unnamed_0
Genes (8): C12orf57, C2, C3, C4A, C5, C6, C7, C9
